Paper: PMC9067045
Source: Rummagene, which extracts columns of genes from supplementary tables. Genes are given as human symbols even where the study used another organism, and not in the table's order.

Column: sj-xlsx-1-bbi-10.1177_11779322221095216.xlsx-SEQC_Rat_S1500__probe_manifest-Gene_Symbol
Caption: sj-xlsx-1-bbi-10.1177_11779322221095216 – Supplemental material for Impact of Aligner, Normalization Method, and Sequencing Depth on TempO-seq Accuracy  Click here for additional data file
Genes (1984): A1BG, A2M, AACS, AADAC, AARS1, AASS, ABCB6, ABCC3, ABCC5, ABCC6, ABCD1, ABCF1, ABCF3, ABCG5, ABCG8, ABHD1, ABHD4, ABHD6, ABL1, ABLIM3, ACAA2, ACAD11, ACADM, ACADS, ACADSB, ACADVL, ACAT2, ACBD3, ACD, ACER2, ACLY, ACO1, ACO2, ACOT1, ACOT2, ACOT4, ACOT9, ACOX1, ACOX3, ACSL3, ACSM3, ACSS2, ACTA1, ACTB, ACTN1, ACTN2, ACVR2A, ADAM10, ADAM8, ADAMTS7, ADAT1, ADCY4, ADCY6, ADGRE1, ADGRG1, ADH1A, ADH5, ADH7, ADHFE1, ADI1, ADO, ADRA1B, ADRB2, AEN, AFG2A, AFM, AFMID, AGFG1, AGL, AHSG, AIG1, AIMP1, AIMP2, AK3, AKAP8, AKAP8L, AKAP9, AKIRIN2, AKR7A2, AKR7A3, AKT1, ALAD, ALAS1, ALAS2, ALB, ALDH18A1, ALDH1A1, ALDH3A2, ALDH4A1, ALDH5A1, ALDH6A1, ALDH7A1, ALDOB, ALDOC, ALG12, ALOX15, ALPL, AMACR, AMDHD2, AMPD3, AMY1A, ANAPC2, ANGPTL3, ANGPTL4, ANKRD1, ANKRD10, ANO10, ANP32B, ANXA7, AP1S1, AP1S2, AP2M1, AP2S1, APBB2, APCS, APEX1, APH1B, APMAP, APOA4, APOB, APOC1, APOE, APP, APPBP2, APPL1, APRT, AQP3, AQP7, AQP8, ARCN1, ARFGAP1, ARFGAP3, ARFIP2, ARHGAP1, ARHGAP11A, ARHGEF12, ARHGEF19, ARHGEF2, ARHGEF9, ARID5B, ARNT2, ARPP19, ARSB, ASAH1, ASCC3, ASNS, ASPM, ASPN, ATF1, ATF3, ATF4, ATF5, ATF6, ATG3, ATIC, ATMIN, ATP11B, ATP1B1, ATP2A2, ATP2B2, ATP2C1, ATP5F1A, ATP5F1C, ATP5PF, ATP6V0B, ATP6V1D, ATP6V1F, ATP6V1H, AURKA, AURKB, AXIN1, AXL, B2M, B3GALNT1, B4GALNT1, B4GALT1, B4GALT5, BAAT, BACE2, BAD, BAG3, BAMBI, BANF1, BAX, BBOX1, BBS2, BCL2, BCL2A1, BCL2L1, BCLAF1, BDH1, BECN1, BHLHE40, BHLHE41, BHMT, BHMT2, BID, BIRC2, BIRC3, BIRC5, BLCAP, BLMH, BLVRA, BMAL1, BMF, BMP4, BNIP3, BNIP3L, BPGM, BPHL, BRCA1, BRD2, BRIX1, BTG2, BTK, BUB1, BUB1B, BUD23, BZW2, C1GALT1, C1QA, C1QB, C1QBP, C1QC, C1R, C1S, C2CD2, C2CD2L, C3, C4A, C4BPB, C5, C7, C8A, C8B, C8G, C9, CACNA2D3, CADPS2, CALM1, CALM3, CALR, CALU, CAMSAP2, CANT1, CAPN1, CARMIL1, CASC3, CASK, CASP12, CASP2, CASP3, CASP4, CASP7, CASP9, CAST, CAT, CBLB, CBR1, CBR3, CBR4, CBS, CCDC68, CCDC80, CCDC85B, CCDC86, CCDC92, CCL2, CCL4, CCN2, CCNA1, CCNA2, CCNB1, CCNB2, CCND1, CCND3, CCNE1, CCNE2, CCNF, CCNH, CCP110, CCR5, CCT2, CCT3, CCT4, CCT5, CCT7, CCT8, CD151, CD24, CD276, CD320, CD36, CD3E, CD3G, CD4, CD40, CD44, CD48, CD53, CD68, CD74, CD9, CDC20, CDC25A, CDC25B, CDC42EP4, CDC45, CDC50B, CDCA3, CDCA4, CDH1, CDH3, CDK1, CDK19, CDK2, CDK4, CDK5R1, CDK6, CDK7, CDKN1A, CDKN1B, CDKN2A, CDKN3, CDO1, CDT1, CEACAM1, CEBPA, CEBPD, CEBPZ, CELA1, CEMIP2, CENPE, CENPF, CENPK, CENPN, CENPQ, CEP57, CEP70, CERK, CFHR1, CFL1, CFLAR, CGA, CGN, CGRRF1, CHAC1, CHCHD4, CHDH, CHEK1, CHEK2, CHERP, CHIC2, CHKA, CHKB, CHMP4C, CHMP6, CHORDC1, CHRNA1, CHRNA6, CHRNB4, CHSY1, CHUK, CIAO2B, CIAO3, CIAPIN1, CIDEA, CIRBP, CISD1, CISH, CKAP2, CKS2, CLCN4, CLDN3, CLDN4, CLDN7, CLIC1, CLIC4, CLP1, CLPX, CLSTN1, CLTB, CLTC, CMA1, CMSS1, CMTM6, CNDP2, CNOT4, CNP, CNPPD1, CNPY3, CNTNAP1, COASY, COG2, COG4, COG7, COL14A1, COL18A1, COL1A1, COL1A2, COL3A1, COL4A1, COL4A2, COL5A1, COLQ, COPA, COPB2, COPS7A, COQ10A, COQ10B, COQ8A, CORO1A, COTL1, CP, CPA3, CPAMD8, CPB2, CPNE3, CPPED1, CPSF4, CPT1B, CPT2, CRAT, CRCP, CREB1, CREB3, CREBBP, CREG1, CRELD2, CRK, CRKL, CROT, CRP, CRY1, CRYGA, CRYL1, CRYZ, CSAD, CSGALNACT2, CSK, CSNK1A1, CSNK1E, CSNK2A2, CSRP1, CSRP2, CTNNAL1, CTNNB1, CTNND1, CTPS1, CTSD, CTSS, CTSZ, CTTN, CXCL1, CXCL10, CXCR4, CYB561, CYB5R3, CYCS, CYP1A1, CYP1A2, CYP26A1, CYP26B1, CYP2E1, CYP39A1, CYP51A1, CYP7A1, CYP8B1, CYSTM1, CYTH1, DACT2, DAG1, DAO, DAXX, DBP, DCK, DCN, DCTD, DCTPP1, DCUN1D4, DCXR, DDB2, DDC, DDHD1, DDIT3, DDIT4, DDR1, DDX10, DDX18, DDX21, DDX42, DDX60, DECR1, DECR2, DEFB1, DENND2D, DERA, DFFA, DFFB, DGUOK, DHCR7, DHDDS, DHRS3, DHRS7, DHTKD1, DHX58, DIMT1, DIPK1A, DLD, DLGAP5, DMAC2L, DMGDH, DNAJA3, DNAJB1, DNAJB11, DNAJB2, DNAJB6, DNAJB9, DNAJC15, DNAJC2, DNAJC3, DNM1, DNM1L, DNMT1, DNMT3A, DPH2, DPM2, DPP7, DPYD, DPYS, DPYSL2, DRAP1, DSC2, DSCC1, DSG2, DTX3L, DUSP11, DUSP14, DUSP22, DUSP3, DUSP4, DUSP6, DYNLT3, DYRK3, E2F1, E2F2, E2F5, EAPP, EBNA1BP2, EBP, ECD, ECH1, ECHDC2, ECHDC3, ECHS1, ECI1, ECI2, ECT2, EDEM1, EDN1, EED, EEF1B2, EEF1D, EEF1E1, EGF, EGFR, EGLN3, EGR1, EHHADH, EIF1, EIF1AD, EIF1AX, EIF2AK2, EIF2B3, EIF2S1, EIF3B, EIF3D, EIF3E, EIF3G, EIF3I, EIF3M, EIF4A1, EIF4B, EIF4EBP1, EIF4G1, EIF5, ELAC2, ELAVL1, ELOVL2, ELOVL5, ELOVL6, ELP1, ENOPH1, ENPP1, ENPP2, ENPP3, ENTPD8, EPB41L2, EPHA3, EPHB2, EPHX1, EPN2, EPRS1, ERBB2, ERBB3, ERCC1, ERO1A, ETFB, ETFDH, ETNK2, ETS1, ETV1, EXOSC4, EXOSC7, EXOSC8, EXT1, EXTL1, EZH2, F10, F11R, F12, F9, FAAH, FABP4, FABP5, FABP7, FADS1, FADS2, FAH, FAIM, FAM20B, FAM3C, FANCB, FARP1, FAS, FASLG, FASN, FASTKD5, FAT1, FBL, FBLIM1, FBN1, FBP1, FBXL12, FBXO11, FBXO21, FBXO7, FBXW7, FCER1G, FCGR2A, FCGR2B, FCGR3A, FDFT1, FDPS, FEN1, FEZ2, FGA, FGF1, FGF17, FGF21, FGF23, FGFR2, FGFR4, FGG, FGL1, FGR, FHL2, FHL3, FIG4, FIS1, FKBP11, FKBP14, FKBP1A, FKBP4, FKBP5, FLNA, FLT1, FMO2, FMO3, FN1, FN3K, FOS, FOSB, FOSL1, FOXA2, FOXJ3, FOXO3, FOXO4, FPGS, FRS2, FTCD, FTSJ3, FUT1, FYN, FZD1, FZD4, G3BP1, G6PD, GAA, GABRA3, GABRB1, GADD45A, GADD45B, GALE, GAMT, GAPDH, GART, GAS2, GATA2, GATA3, GBP2, GBP4, GCDH, GCHFR, GCK, GCKR, GCLC, GCLM, GDA, GDE1, GDPD5, GET1, GFOD1, GFPT1, GFUS, GHR, GINS1, GINS4, GJA1, GJB1, GJB2, GLB1, GLI2, GLOD4, GLRX, GLRX3, GLS, GLS2, GMNN, GNA11, GNA14, GNA15, GNAI1, GNAI2, GNB1, GNB3, GNB5, GNGT1, GNL3, GNMT, GNPDA1, GOLT1B, GOT1, GPATCH4, GPATCH8, GPC1, GPLD1, GPX2, GRB10, GRB2, GRB7, GRM1, GRM6, GRM8, GRN, GRWD1, GSK3B, GSR, GSTA2, GSTA4, GSTM1, GSTM2, GSTM3, GSTP1, GSTZ1, GTF2A2, GTF2E2, GTF2F1, GTF2H1, GTPBP4, GTPBP8, GUK1, H1-0, H2AC18, H2BC12, H4C2, HAAO, HACD3, HACL1, HADH, HADHB, HAO2, HARS1, HAT1, HBA1, HBB, HCK, HDAC1, HDAC2, HDAC6, HDAC8, HDC, HDGFL3, HDHD3, HEATR1, HEBP1, HEBP2, HERC6, HERPUD1, HES1, HEXA, HEXB, HGD, HIBCH, HIF1A, HK1, HMG20B, HMGA1, HMGB2, HMGCL, HMGCR, HMGCS1, HMGCS2, HMGN1, HMMR, HMOX1, HNRNPA1, HNRNPAB, HOMER2, HOOK2, HOXA5, HP, HPRT1, HPS5, HPX, HRG, HS2ST1, HSCB, HSD17B10, HSD17B11, HSD17B4, HSD17B7, HSDL2, HSP90AA1, HSP90AB1, HSP90B1, HSPA1A, HSPA1B, HSPA4, HSPA5, HSPA8, HSPA9, HSPB1, HSPB8, HSPD1, HSPH1, HTATIP2, HTATSF1, HTR1B, HTR4, HTR5A, HTRA1, HYOU1, IARS2, ICAM1, ICMT, ID2, IDE, IDI1, IER3, IFI44, IFI44L, IFIT2, IFIT3, IFITM1, IFITM2, IFITM3, IFNAR1, IFNG, IFRD1, IFRD2, IGF1, IGF1R, IGF2BP2, IGF2R, IGFALS, IGFBP3, IGFBP4, IGHMBP2, IGSF10, IGSF6, IKBKB, IKBKE, IL13RA1, IL1B, IL1R1, IL2RG, IL4, IL4R, IL6, IL6R, ILK, IMPA2, IMPDH2, INHBB, INHBE, INPP1, INPP4B, INSIG1, INTS3, IPO13, IPO4, IPO7, IQGAP1, IRAG1, IRAK3, IRF7, IRF9, IRGM, ISG15, ISOC1, ISYNA1, ITFG1, ITGA6, ITGAE, ITGAL, ITGB1, ITGB1BP1, ITGB2, ITGB5, ITM2C, ITPKA, ITPR2, IVD, IYD, JAK1, JAK2, JAK3, JMJD6, JPT1, JUN, JUNB, KAT6A, KCNA5, KCNK1, KCNK4, KCNK9, KCNQ2, KCNQ3, KCTD5, KDELR2, KDELR3, KDM3A, KDM5B, KDR, KEAP1, KHK, KIF14, KIF15, KIF20A, KIF20B, KIF22, KIF2C, KIF5C, KIFC1, KIFC3, KIT, KLF6, KLHDC2, KLHL21, KLHL9, KMO, KNTC1, KRT18, KRT8, KYNU, LAMA3, LAMC1, LAMC2, LAMTOR3, LAP3, LARS1, LBR, LCAT, LCP1, LGALS3, LGALS3BP, LGALS8, LGALS9, LGMN, LGR4, LHB, LHCGR, LHPP, LIG1, LILRB4, LIMA1, LIMS2, LIN9, LIPA, LIPC, LNPEP, LONP2, LOXL1, LOXL2, LPAR2, LPAR6, LPCAT3, LPGAT1, LRAT, LRP10, LRP5, LRPAP1, LRRC41, LSM4, LSR, LSS, LY6E, LY86, LY96, LYN, LYPLA1, LYRM1, MACROD1, MAD2L1, MAFF, MAFK, MAGEE1, MAK16, MALT1, MAN2B1, MANF, MAOB, MAP2K5, MAP2K6, MAP3K4, MAP4K4, MAP7, MAPK1, MAPK12, MAPK13, MAPK14, MAPK1IP1L, MAPK3, MAPK8, MAPK9, MAPKAPK2, MAPKAPK3, MAPKAPK5, MASP1, MAST2, MAT2A, MBNL1, MBNL2, MBTPS1, MCCC2, MCL1, MCM2, MCM3, MCM4, MCM5, MCM6, MCM7, MCOLN1, MCRIP2, MDH1, MDM2, ME1, ME2, MEF2C, MELK, MEST, MET, METRN, METTL16, MFSD2A, MGLL, MGST3, MICALL1, MID1IP1, MIF, MIMS2, MINDY1, MKI67, MKNK1, MLEC, MLLT11, MMP1, MMP2, MMUT, MNAT1, MOK, MPG, MPHOSPH10, MPZL1, MRE11, MRPL12, MRPL19, MRPL47, MRPL49, MRPS16, MRPS2, MSMO1, MSN, MSRA, MT1A, MT2A, MTA1, MTERF3, MTF2, MTFR1, MTHFD2, MTHFD2L, MTMR7, MVD, MVP, MX1, MX2, MYBBP1A, MYBL2, MYC, MYCBP, MYCBP2, MYL9, MYLK, MYO10, MYO5B, NAA38, NAP1L1, NARS1, NCAPD2, NCBP1, NCK1, NCK2, NCOA1, NCOA3, NDST1, NDUFAF4, NDUFS2, NEDD4, NEFL, NENF, NET1, NEURL3, NFATC3, NFATC4, NFE2L2, NFIA, NFIB, NFIL3, NFKB1, NFKB2, NFKBIA, NFKBIB, NFKBIE, NHEJ1, NID1, NIFK, NIM1K, NIP7, NIPSNAP1, NISCH, NIT1, NIT2, NMD3, NME3, NME6, NMI, NMT1, NNT, NOC2L, NOCT, NOL3, NOL9, NOLC1, NOP16, NOP56, NOP58, NOS3, NOSIP, NOTCH1, NOTCH3, NOX4, NPAS2, NPC1, NPDC1, NPEPL1, NPRL2, NQO2, NR0B2, NR1D1, NR1D2, NR1H2, NR2F6, NR3C1, NR4A1, NRAS, NREP, NRIP1, NRP1, NSA2, NSDHL, NSUN2, NT5DC2, NT5E, NTHL1, NUCB2, NUCLEOLIN, NUDT5, NUDT7, NUDT9, NUP133, NUP153, NUP205, NUP62, NUP85, NUP88, NUP93, NUSAP1, NVL, NXT1, OASL, OAT, OLFML3, OLR1, OPLAH, OPN1SW, OPN3, ORC1, ORC4, ORC6, ORM1, OTC, OXA1L, OXCT1, OXSR1, P2RY1, P2RY2, P4HA2, P4HTM, PA2G4, PABPC4, PACSIN3, PAF1, PAFAH1B1, PAFAH1B3, PAH, PAK1, PAK1IP1, PAK4, PAK6, PAN2, PANK1, PAPSS1, PAQR9, PARP1, PARP12, PARP14, PARP2, PARP9, PARVA, PATL1, PAX8, PBDC1, PC, PCBD1, PCCA, PCCB, PCF11, PCK1, PCK2, PCLAF, PCM1, PCNA, PCSK6, PDE3B, PDE6B, PDGFA, PDHA1, PDHB, PDIA3, PDIA4, PDIA5, PDLIM1, PDLIM7, PDS5A, PDZK1, PECR, PELO, PER1, PES1, PEX11A, PFKL, PFN2, PGAM1, PGM1, PGRMC1, PGS1, PHF11, PHGDH, PHKA1, PHKB, PHYHD1, PI4K2A, PIGA, PIGB, PIGX, PIH1D1, PIK3C2A, PIK3C2B, PIK3C3, PIK3CA, PIK3R3, PIK3R4, PIN1, PIP4K2B, PIR, PKIG, PKLR, PLA1A, PLA2G12A, PLA2G15, PLA2G2D, PLA2G4A, PLCB1, PLCB3, PLCG1, PLEKHB1, PLEKHJ1, PLEKHM1, PLG, PLIN2, PLIN5, PLK1, PLK4, PLOD2, PLOD3, PLPP2, PLSCR1, PLSCR3, PMM1, PMM2, PMVK, PNKP, PNMT, PNO1, PNP, PNPLA3, POLB, POLD4, POLE2, POLG2, POLR1C, POLR1E, POLR2A, POLR2K, POLR3D, POLR3G, PON3, POP4, POPDC2, POR, POSTN, PPA2, PPAN, PPARD, PPCS, PPIC, PPOX, PPP1R13B, PPP1R15A, PPP1R3B, PPP2R1B, PPP2R2D, PPP2R3C, PPP2R5A, PPP2R5E, PPRC1, PPTC7, PRAF2, PRC1, PRCP, PRKAA1, PRKAA2, PRKAB1, PRKACA, PRKACB, PRKAG2, PRKAR2A, PRKCA, PRKCB, PRKCD, PRKCH, PRKCQ, PRKX, PRLR, PRMT3, PRMT5, PRMT7, PROC, PRODH, PROS1, PRPF4, PRR15L, PRR7, PRSS23, PRUNE1, PSAT1, PSEN1, PSIP1, PSMA1, PSMA2, PSMB10, PSMB3, PSMB4, PSMB8, PSMB9, PSMC5, PSMD10, PSMD12, PSMD13, PSMD14, PSMD2, PSMD4, PSMD6, PSMD8, PSMD9, PSME1, PSME2, PSMF1, PSMG1, PSPH, PSRC1, PTGER3, PTGER4, PTGFR, PTGS2, PTK2, PTK2B, PTPN1, PTPN12, PTPN6, PTPRC, PTPRD, PTPRF, PTPRK, PTTG1, PUF60, PVR, PWP1, PXDC1, PXDN, PXMP2, PXN, PYCR1, PYGL, PZP, QDPR, QSOX2, RAB11FIP2, RAB21, RAB27A, RAB30, RAB31, RAB38, RAB3A, RAB4A, RAB5A, RAC1, RAC2, RACGAP1, RACK1, RAD17, RAD18, RAD51C, RAD9A, RAE1, RAI14, RALA, RALB, RALGDS, RAN, RANGRF, RAP1GAP, RARS1, RASA1, RB1, RBKS, RBL1, RBM15B, RBM34, RBM4B, RBM6, RBP1, RBPJ, RDH5, REEP5, RELB, RETREG1, RFC2, RFC3, RFC4, RFC5, RFNG, RFX5, RGN, RGR, RGS2, RHBDD2, RHBDF2, RHEB, RHOA, RHOB, RHOC, RIDA, RIGI, RIOK2, RIOK3, RIPK1, RIPK2, RIPK3, RMDN2, RNASE4, RNASEH2A, RNF128, RNF167, RNH1, RNMT, RNPS1, RPA1, RPA2, RPA3, RPF2, RPIA, RPL11, RPL12, RPL13A, RPL18, RPL18A, RPL19, RPL22, RPL23, RPL23A, RPL27A, RPL34, RPL4, RPL6, RPLP0, RPN1, RPP38, RPRM, RPS10, RPS11, RPS15A, RPS3, RPS5, RPS6KA1, RPS8, RRAGA, RRAGC, RRP12, RRP1B, RRP8, RRS1, RSU1, RTN2, RTP4, RUVBL1, RUVBL2, RXYLT1, S100A11, S100A13, S100A4, S100A6, S100A8, S100A9, SACM1L, SAPCD2, SARDH, SATB1, SC5D, SCAND1, SCARB1, SCARB2, SCCPDH, SCD, SCP2, SCRN1, SCYL3, SDAD1, SDC1, SDC2, SDCBP, SDF2L1, SDHA, SDHB, SDS, SEC11C, SEC22B, SECISBP2L, SELENOP, SELENOS, SEMA4A, SEMA4G, SENP6, SERP1, SERPINA1, SERPINA4, SERPIND1, SERPINE1, SERPINF2, SERPINH1, SESN1, SESN2, SETD4, SEZ6, SFN, SGCB, SGPL1, SH3BP5, SHB, SHC1, SHCBP1, SI, SIRT3, SKA1, SKIC2, SKIC8, SKP1, SLC10A1, SLC10A2, SLC11A2, SLC13A3, SLC13A4, SLC13A5, SLC16A7, SLC17A1, SLC17A3, SLC17A4, SLC18A2, SLC1A4, SLC20A1, SLC22A2, SLC22A5, SLC22A7, SLC22A8, SLC23A1, SLC25A13, SLC25A14, SLC25A15, SLC25A20, SLC25A23, SLC25A24, SLC25A30, SLC25A4, SLC25A46, SLC26A1, SLC27A2, SLC27A3, SLC2A1, SLC2A2, SLC2A5, SLC30A5, SLC34A1, SLC34A2, SLC35A1, SLC35A3, SLC35B1, SLC37A4, SLC38A2, SLC38A3, SLC39A10, SLC39A8, SLC3A2, SLC40A1, SLC46A1, SLC5A6, SLC66A2, SLC66A3, SLC6A9, SLC75A1, SLC7A1, SLC7A11, SLCO1A2, SLCO1B3, SLCO2A1, SLPI, SMAD3, SMAD4, SMAD5, SMARCA4, SMARCC1, SMARCD2, SMC1A, SMC2, SMC3, SMC4, SMIM3, SMN1, SMOC1, SMOX, SNAP25, SNCA, SNRPA1, SNRPF, SNX11, SNX13, SNX6, SOCS2, SORBS1, SORBS3, SORD, SOS1, SOX2, SOX4, SP110, SPAG7, SPC24, SPC25, SPCS1, SPDEF, SPP1, SPR, SPRED2, SPTAN1, SPTBN1, SPTLC2, SQLE, SQOR, SQSTM1, SRC, SRD5A3, SRFBP1, SRI, SRPRB, SRXN1, SSBP2, ST3GAL2, ST3GAL3, ST3GAL5, ST3GAL6, ST6GAL1, ST6GALNAC2, ST7, STAC3, STAMBP, STAP2, STARD13, STAT3, STAT5B, STIP1, STK10, STK25, STS, STUB1, STX1A, STX4, STXBP1, STXBP2, SULT1C3, SUMF2, SUOX, SUPV3L1, SYK, SYNE2, SYNGR3, SYPL1, TAF5, TAGLN, TAGLN2, TAP1, TASOR2, TATDN2, TBC1D9B, TBP, TBPL1, TBXA2R, TCEA1, TCEA2, TCEAL1, TCERG1, TCF19, TCFL5, TCTA, TCTN1, TDO2, TENT4A, TERF2IP, TERT, TES, TESK1, TEX10, TF, TFAP2A, TGFB2, TGFB3, TGFBI, TGFBR2, TGIF1, TH, THAP11, THEM4, THNSL2, TIAM1, TICAM1, TIMELESS, TIMM17A, TIMM21, TIMM22, TIMP1, TIMP2, TIPARP, TJP1, TKFC, TLCD3A, TLE1, TLK2, TLR1, TLR2, TLR4, TM7SF2, TM9SF2, TM9SF3, TMA16, TMCO1, TMED10, TMED3, TMEM109, TMEM120A, TMEM14C, TMEM151A, TMEM39A, TMEM50A, TMEM97, TNF, TNFRSF12A, TNFRSF21, TNIP1, TNRC6B, TOLLIP, TOMM20, TOMM34, TOMM40, TOMM5, TOMM70, TOP2A, TOPBP1, TOR1A, TP53, TP53BP1, TP53BP2, TP53INP1, TPBG, TPD52L2, TRAF6, TRAK2, TRAP1, TRAPPC3, TRAPPC6A, TREH, TRIB1, TRIB3, TRIM13, TRIM2, TRIM24, TRIM34, TRIM5, TRIM59, TRIP13, TRMT1, TRMT6, TRMT61A, TRPC3, TRPC6, TSC22D3, TSEN2, TSKU, TSPAN3, TSPAN6, TSR1, TTC36, TTC8, TTPAL, TTR, TUBA4A, TUBB, TUBB2A, TUBB6, TUBG1, TUSC3, TWF2, TXLNA, TXNDC9, TXNIP, TXNL4B, TXNRD1, TYROBP, UBA52, UBE2A, UBE2C, UBE2D1, UBE2F, UBE2G2, UBE2J1, UBE2L6, UBE2N, UBE2T, UBE3B, UBE3C, UBQLN2, UBR7, UFM1, UGDH, UHRF1, UMPS, UNC93B1, URB1, USP1, USP14, USP18, USP2, USP22, USP6NL, USP7, UTP14A, UTP15, UTP25, VAMP2, VAPB, VASP, VAT1, VAV3, VDAC2, VGLL4, VIM, VIPR1, VKORC1L1, VNN1, VPS28, VPS37A, VPS72, VTN, VWA8, WASF3, WDR1, WDR12, WDR3, WDR43, WDR7, WDR74, WDTC1, WEE1, WFDC2, WFS1, WIPF1, WIPF2, XBP1, XDH, XPNPEP1, XPO7, XPOT, XRCC4, XYLT2, YARS1, YARS2, YBX3, YKT6, YTHDF1, YWHAB, YWHAG, YWHAH, YWHAZ, ZBTB20, ZDHHC6, ZFAND2A, ZFAND5, ZFP36, ZMIZ1, ZMYM2, ZNF318, ZNRD2, ZW10, ZWILCH, ZWINT
